Paper: PMC6535790
Gene lists read by software from the paper's tables and supplementary files (Rummagene). Names were converted to human gene symbols, whatever the organism studied; row order is not kept.

Column: ijbsv15p1091.nxml--GeneSymbol
Caption: circRNAs between cancer tissues and para-carcinoma tissues were identified through Fold Change filtering (Fig. **1**)  Top 20 up-regulated circRNAs in gastric cancerCEMIPTHBS1COL1A1PNKDSPARCFN1CACTINTHBS2COL6A3XPO6FADS2COL1A2SKA3PAX3ATP5SLLPPPDS5BAFF2KRASBRD9
Genes (20): AFF2, BRD9, CACTIN, CEMIP, COL1A1, COL1A2, COL6A3, DMAC2, FADS2, FN1, KRAS, LPP, PAX3, PDS5B, PNKD, SKA3, SPARC, THBS1, THBS2, XPO6
